Paper: PMC10951355 (part 2 of 3)
Source: Rummagene, which extracts columns of genes from supplementary tables. Genes are given as human symbols even where the study used another organism, and not in the table's order.

Column: 41467_2024_46524_MOESM16_ESM.xlsx-Fig_5-Unnamed_20
Genes (1763): MCCD1 FBXL8 GPR143 STRA6 FAM131C SYNPO2 CLIP3 SGSM1 GPRASP3 GLMP NABP1 FAM135A CASK AVPI1 MRPL32 DLAT GTF2H2C_2 FDXACB1 GPD2 GRHPR RASGRP3 ACSL1 ST6GALNAC2 ZNF195 ULBP2 TMEM14A SPATS2L IFRD1 PEAK1 PODXL2 PAXX PASK SARDH POLE2 PM20D2 DKKL1 SRPK2 ADAMTS3 ARRDC3 CHRNA5 ALG10B PRICKLE1 GTPBP8 SEC22B ZNF180 CTSO TBC1D16 CENPW PANO1 GNRH1 C12orf76 CDKN2B CHGA BHLHE40 CENPQ HELLS XRN1 E2F2 OSBPL11 REEP2 CDH11 PNRC2 CACNB3 IL15RA JAKMIP3 POMZP3 PAM16 RIGI FAM47E-STBD1 YEATS4 ZNF266 TRAF1 SMARCA5 SH2D3C TCP11L1 SIGLEC10 ZNF780A CD101 IL6 RAB11FIP4 TFCP2L1 PTGES C1orf52 ELP4 C21orf91 INTS8 TNFRSF8 POLR2J3 ITGB3 TMCC2 NEMP2 CCDC121 TAC4 RAG2 ST3GAL3 IL18BP RCC1 EREG CYP20A1 MLANA RAPGEF3 NECTIN1 SACK1A ARHGEF11 FGD3 ASCC1 NPAS1 RCAN1 GP1BA MED23 FSBP ABRAXAS2 DYM MRPL1 IL12RB2 OXNAD1 MOCS2 WNT9A ZNF101 OAS1 TTC21B NECAB2 CDV3 DCTN6 POP1 ZNF724 TYW1 ARL8A LSM12 CYP26C1 PSKH1 SPATA18 CLDN20 FBLIM1 POLR2H MAK HECA LURAP1L ZNHIT3 GIPR PLEKHA1 SMIM26 GDPD3 GPR179 CD47 LENEP SEMA3D CC2D2A ANKDD1A CLDN7 KNL1 BAG3 RFLNA SSC4D MPP2 INHBC SLCO2A1 MFRP LIG4 PGGT1B PRICKLE4 DOCK7 CEP162 SELENOM IL1RAP TANGO6 GPR3 USP49 GPBAR1 IFIT2 ZC3HAV1L HSD11B1L PYROXD1 FBXO32 GPR63 SMIM45 ZNF143 RAB43 MEIOC SCML1 ZNF407 KCNG4 CCNO ITPRIP TUBGCP3 GOLM2 GNAI3 CENPH OSBPL7 GPR75 AOC2 SLC25A27 RNF217 CCDC28A PITX3 FAP WWC2 STK39 NSG1 ZBTB7C TNFSF15 DDIT3 ARFGEF1 PPP1R21 PHF5A GBGT1 SLFN12 TMEM54 ITGA9 DLX1 PLA2R1 YAF2 TRAPPC2 C17orf100 NINJ1 CNFN LTBP3 SOS2 ASAH1 ACTR1B PITHD1 FANCE PAX8 ZNF184 ZMIZ1 CHRNA10 GUF1 PIGM UPP1 ASAH2B STAT5A APOBEC3B TKT ALDH1A3 EBP GPHN EEA1 SFMBT1 ZFAND1 ZNF8 MAP4K5 PHACTR2 QTRT1 ZNF726 LMTK3 GDAP2 NTN3 EXOC3L1 MAPK8 CLSTN3 TIA1 DNAJB12 NANOS1 ELP6 PRIM2 SBF2 EPOR AKAP12 MDP1 CREB1 ITGB2 FAM43A RSRC2 SERPINB5 RPS28 SMAD6 RMDN2 STX7 NKX3-1 TLCD5 MPZL2 INAVA SOX5 PRIM1 INSYN2A GAR1 CHN1 APOBEC3D TMPO NUAK2 PLA2G6 DORIP1 WDR45 AIG1 CORO1A CRABP2 COX5A CCL20 CYP1A1 FBXO27 USP27X NCF2 TSNAXIP1 PRH1 SLC6A12 ZNF529 WDR25 CEBPZ S1PR5 FUCA1 SYN3 LNP1 PLLP IP6K3 PCYOX1L LRRC73 CACFD1 KIF9 RARG ATOSA LIPG CSTA TTC36 SLC26A1 PPID STARD9 USP16 ASAP2 NUDCD1 CXCL17 TSKU STAG1 ZFX DPY19L1 TOPBP1 GADD45B TRIM16 AKIRIN2 SNRNP35 MCOLN2 HINT3 H3-7 NEDD8-MDP1 EYA3 SDCBP2 MROH8 SPOCK1 NT5C1A DIS3 CST7 PCBD2 MBTPS2 RALGDS CD14 DTNB TGM3 HACL1 MRPL13 FAM133B ZDHHC17 AP4B1 ZNF620 FER1L5 TNFRSF14 MAP3K5 RNF227 RWDD2B CHMP4B PFKFB3 NWD1 TXNRD3 CMSS1 EPHX3 EXTL1 KITLG PRH1-TAS2R14 RAB11FIP1 HOXC11 OTUD1 ZNF559-ZNF177 SKIL KRT15 CHTF18 KRABD4 ZFYVE19 PPIL4 SLC22A5 BEST4 CDH3 ARPP19 FNBP4 ZBED3 SMYD3 METTL25 CXCL8 BCO2 C2 IGFBP6 EID2B TSPAN31 KCNQ5 CARF NKX2-8 RPP38 ARL16 NPC2 MARVELD2 LYPD3 GPR155 PTK6 PSD3 LPP HPSE ALS2CL ARFRP1 PRIMPOL MYBL2 TOMM20 WRAP53 CDK14 MIGA1 SMOX GDAP1 CTSL CSPP1 NEDD8 SLC25A4 FLYWCH1 EMG1 TJP3 HCFC2 ZNF75A COQ2 ZNF528 ISY1-RAB43 SUV39H2 FZD3 NETO2 TBC1D15 CCDC200 ZNF326 NHLRC1 ALK C8orf44-SGK3 ALKBH1 SMAD2 RORA CYP26B1 PIGB KRTCAP3 SRPX2 TOM1L1 GAS6 GGA3 FAM234A IDS RIOK3 XDH CPAMD8 RABEP2 PACSIN3 PFN4 MLN RHNO1 HEXA UBAP1 MRPL18 ID1 ZNF441 L3MBTL3 UBLCP1 SESN1 PAK1IP1 ELF4 SEC61G RBBP8 ZNF714 LHX4 REX1BD RUNX1 AP4S1 TMEM60 AKR7A3 RPS29 UBA3 KCNJ12 RTTN FBXO6 MYL5 DNAAF4 ZNF780B HLA-F TTL NR2F2 ADAMTS14 CCDC9B ZNF222 OIP5 PODNL1 KIF11 ZNF671 ZSCAN21 DEK CRYBG2 ASL ABHD12B RNASET2 CHRND TDRP DDX10 SYNE4 CAV1 ERVH48-1 TCAIM COMMD1 EAPP ALG5 VTN PAAF1 DENND6B SCOC FAM177A1 SLC13A4 ALKBH8 HMGA2 THAP12 DNMT3B TNFRSF25 SMCHD1 ADAMTS15 CHMP1B TMEM53 MALT1 ZNF549 NR1D2 PRKACB ZNF483 COBLL1 VEGFA NR4A2 TMED5 PIGL TARS1 ICAM1 SREK1IP1 HSF2 ZNF385C CWC27 SUPT20H PLXNA2 COP1 HDAC8 PCDH12 LDB3 PCCA ATP8B1 CATSPER3 MRAP ZNF350 PARP4 SHISA2 ZNF432 CA11 TIFA NFS1 KCNK5 IL34 ATXN1 NOX5 TDRD3 ITGB1 DNLZ EMP1 SRGN CREM INHBE TSPAN32 HSPBAP1 KCNS3 TMEM33 ABCB7 APOC1 ZCCHC24 SPATA12 CORO6 SRPX SWSAP1 AGAP6 USP54 SLC45A1 LIPT2 PNMA8A PCYT1B ADA OXR1 SLC27A3 TSACC MTMR10 NTHL1 ERV3-1 RSPH6A PHLDB1 RNF6 IFT57 ARPC3 CLCN4 HAS3 RBL2 NUMB KLHL3 ZNF468 TOMM40L CALML3 CIROZ TMEM88 ATF2 CNOT6L AP1S2 PIGX STK24 NASP MAP1LC3B JMJD7-PLA2G4B INPP5F ZNF383 TFAM PIGK BABAM1 AQP3 PPP1R12B ASF1A RND2 SPEF1 WDR97 KCNIP2 MAGIX F2RL2 SLC25A42 ODF2L HTRA3 TLR9 INCA1 IGBP1 MTRF1 ZKSCAN2 TMEM126B RPP40 TOX2 METTL21A MED1 ZNF599 PHOSPHO2 DHRS4L2 RNF224 SLC25A51 CIMIP7 CNRIP1 SDCBP ANKRD36C C6orf62 NFAM1 QSER1 DNAJC3 CLIP4 C5AR1 CERT1 GCLM SCTR MAP3K20 TRMT61B ZNF200 WDR19 ZNF500 ZNF165 NIPBL DHRS3 SP7 NFATC2 CIART ACADSB GAPVD1 LIN9 HYCC2 DEPDC5 SLF2 MED30 ARK2C ETFDH TSPAN1 TRMT2B ZNF823 CLIP1 POU2F3 FBXO25 WDR55 BTBD16 DCST2 ARID1B SLC25A16 CENPV EPHA2 ZNF678 CLN3 ZWILCH PLA2G4B ZBED8 NDFIP2 PRPSAP2 GTF2H2C RXYLT1 SUOX CARD19 FOXO6 CACHD1 PROM2 NEMP1 SIRPA RBM4B VASN AGPAT5 CYSRT1 CLMN GAS7 ELF3 CIP2A DLK2 MAPK6 PCDH7 OSBPL6 TYW1B ZNF318 C19orf33 ITFG1 TMEM79 AKR1A1 FIGN C19orf67 RFX7 TIGD7 FANCA ARL4A BRMS1L ADAMTS7 ZNF10 C12orf60 CSAD ZNF688 MBD5 GMNN HOXA6 TRAPPC8 MEOX1 PABPN1L DCPS ARSI PLCG2 PNPLA4 ADGRA3 CCNL1 SPESP1 SHFL ZNF92 LGALS2 BOLA3 SLC28A1 PLSCR4 HERC1 RNF144B INSR SPNS2 BMP8B ALX3 NUAK1 MPND CCDC61 MIDEAS ATP9A CORO7 TSSK6 CCDC34 SLC60A2 RGS10 HCRTR1 C9orf85 DPH6 BDKRB2 CPNE9 SLC25A26 AMOTL2 LYPD5 CCDC43 CACNB1 NOG EFNA4 PREPL UBE2V2 PMS2 NRIP1 EDN3 WDR7 MID2 RIOK2 ITGA5 MCM10 CYP4F3 OLFML2B KCTD18 NEBL VPS37A ARID2 HOXA3 LIG1 RASIP1 METAP1D SLC51A VTI1A ZGLP1 IFI35 SREK1 LSM14A FBXO17 LAMB3 ALG10 IKZF5 DHRS4 TGM2 CCDC117 DERA PCTP CARD6 TMC8 MRPS17 METTL27 ZNF25 ZSWIM6 RAD51 MTERF2 LTC4S NOMO1 HPS5 DENND2D DOCK10 SENP2 ZBTB35 MN1 CDC42EP5 TEPSIN HES1 FBXL13 S100A9 DYNC2LI1 CDHR2 SERAC1 ATXN3 LHX1 ESCO2 TNFRSF1B ZNF121 CFAP141 FAM184B ANAPC7 ZNF429 CALR3 FAM76B LPCAT2 AVIL FAM3C DYNC2H1 LRP2BP RBM7 ASB2 FNDC5 FBXO36 SPAG8 KIAA1958 SVBP SIX1 TMEM86A ZBTB8A FABP5 KCTD9 VEZT CFAP70 CARNS1 C1orf50 PHOSPHO2-KLHL23 ADORA2B ORC3 TBC1D9 EXOSC1 SEMA4D SPIRE1 MFAP1 GJA9 TJAP1 CYB5R2 ZNF227 GGA2 SERPINA1 HAUS5 CSF3 CATSPERD RAP1A MCIDAS KCNJ18 ASB3 ZMYM5 SCN4B CSF3R TOMM7 PSMC6 PRMT9 VSIR RAD17 RRN3 GABRR2 ACOT7 DLL4 LHB ANKRD6 PNPLA3 KCNMA1 STX10 CARD9 NKIRAS2 CHD7 SMC6 E2F1 DRC10 NDC1 DUSP1 TNKS TTC19 ETFRF1 SLC36A4 PIBF1 C17orf107 SESN3 UNC5CL TSLP NLK ZNF443 RAP1GDS1 RPL41 NUTM2G FAM81A WDR12 HBEGF NOS1AP IDH1 FRG1 RNF115 PHF20L1 PLIN5 RAB29 FAM204A SLC25A46 DSC2 ISLR2 IFT25 PLA2G4A SMIM1 USP2 CCN4 ZNF114 CLDN12 IZUMO4 BMPR2 ANGPT2 INPP4B ARSB HAUS3 C1orf159 ANKRD53 RNPEP ATP11C GNPDA2 NGFR SYT12 CASD1 ABCC6 MYLK4 A3GALT2 CCDC66 SNAPIN TM4SF19 FXYD3 SECTM1 MPP3 CDC123 R3HCC1L C3orf62 ARMC8 TBC1D2 SNRPD1 MKRN2OS COPB1 FIG4 WASL TINAGL1 TRPM7 LARS2 ACADS MTA3 SMG6 BTF3L4 TMEM221 AP3B1 BICDL2 TRIB3 NAMPT ZFP90 CCN2 BBX ZNF546 KCND1 PRKX CEP135 PMP22 CSF1R JMJD7 MET RASA1 FLAD1 MCTS1 TBC1D2B PLK2 RHBDD1 ACOX2 ALDH3A1 NCOA2 C9orf50 PPP1R3E MCOLN3 DNAJB7 FAM241A TUBD1 RARRES1 AXIN2 VPS13D EFHB SLC7A7 NMI TMIGD1 QRFPR ANXA1 CCDC62 MAIP1 EEIG1 CINP MASP2 ABCC3 CLEC4A SALL1 LRRC8E ZNF770 CBR4 GLTPD2 C17orf75 TBC1D12 LTB4R2 RPAP3 LOC730098 USP28 KCNN4 RLN3 CASP10 KLF8 ZNF85 LPAR3 BLTP3B SAXO6 BTN3A1 CEP44 UBL3 LTBR UEVLD ZBTB12 TMEM62 CAVIN2 LIAS VEGFC TBKBP1 TBP KRT17 KCNK6 SEMA4B RPS15 HKDC1 LSM8 GDF15 SOCS7 EHD1 OSGIN2 FAM8A1 MYO18A MTMR8 PSMD14 POU3F3 PDGFA IRX3 CALHM1 SLC44A4 UST TUBGCP5 EXOC1 SPRED3 CZIB FANCD2OS RPL6 MKKS YPEL2 CD55 SMPD1 NOL11 GALT TOMM6 LYPLAL1 TIMM8A PKN2 ZNF606 EBAG9 SETD3 LAT2 PLPPR3 P4HTM ARAP3 ISCA1 ERP44 MECOM ESYT3 ATPAF1 LITAF COL9A3 ALDH3A2 DENND6A XIAP GPR176 WDR75 TMOD4 GTF3C3 EVC CENPU N4BP3 SQSTM1 ADGRB2 MIIP HOOK2 THOC7 NEK8 IL12A GGACT TAPT1 DNAL1 C3AR1 ZNHIT6 SLC18A2 SCYL2 PIM1 STK38 N4BP2L2 C1QTNF5 SBK1 CLYBL ATAD5 MTHFD2L PIP4K2C CWC22 NTAQ1 EFHC1 CYP4F22 LDB2 EMC3 RESF1 PRAM1 ICE1 GSDMB PSMC3 PARD3 MICU3 TBPL1 EXTL2 RIC8B SAXO4 DRC3 TEX14 RAB33B ZNF28 DNAJC22 MTMR9 HYAL1 SOX7 PGBD3 RAPH1 KPNA5 STYX CISH NOL12 P2RX7 CLK1 ARHGAP30 INPP5J TMEM161B ATF7IP2 SNX2 CRNKL1 ITCH APOBEC3H ZNF514 BAX DOCK5 IRF1 CTHRC1 GNAI1 CAMKMT SYT7 USP15 SERPINE3 AP5Z1 MANEA POLQ CDC7 TTC39B EGFLAM ISCA2 PRRT2 PARVG PIR ELN RIPK4 SH2D6 PSORS1C1 SCNN1A SLC12A9 MPC2 IQCK PPP1R3F PCMTD1 EXOC5 PDCD10 SULT2B1 LAMP3 KCTD20 SNAPC1 GAB1 KEAP1 SLC35A5 MIMS1 GNAT2 RAD51D SMIM18 ZNF552 RCHY1 CCDC191 ZFP1 AIMP2 TACC1 PRKAG2 ZNF616 SARS2 GKAP1 EDN2 POLN SPECC1 SLC49A3 PPFIA3 BBS1 RCN3 CACNA2D4 PRPF40A VPS72 ACBD7 UHRF1 RDH5 BCL7C TOP1 MIER3 CMKLR1 S100A5 GPRC5C SLC22A4 RAB8B STBD1 DEPDC1B IQCE RCOR3 STRADB ANKEF1 LAP3 LRG1 GAL3ST4 ADAM11 RASD1 TGFB2 OPN3 BLZF1 STX1A MSRB3 EXOC3L4 MKNK2 FAM161A UTP25 TBCA NT5C3A PUM2 SACK1F C7orf25 TOMM20L KRABD2 ATF6 ARHGEF19 CDC6 PDCD4 ADAT2 H2BC26 TM2D3 AR CEP57L1 PHETA1 HRC LINS1 LCLAT1 S1PR3 ITGA2 BPHL SHMT1 RPL22L1 CDCA7L XPO5 ENDOU OSBPL8 APOF MRPL47 TMEM267 ASB14 RNF7 DDAH1 F2 ZNF83 CORO7-PAM16 FXYD7 SERPINA3 HAUS1 FBXO11 DESI2 CYP2R1 MSRB2 IL1A EIF3E GSK3B KLHL35 A4GALT SRCIN1 C11orf42 KLHL24 PGP APOL3 HACD2 DCAKD CRIPT ARNT CISD2 ZFAND3 SLC38A9 FANCL PSPH C6orf132 KLHL23 MRPS22 BCCIP FBXO48 PRSS48 MRPL35 RSRC1 RPS6KL1 CHAF1B HNRNPA1L2 YJU2 TAF12 COX6C OGA SRD5A3 FRK RP1L1 TAF13 C9orf43 RABGGTB ATP23 PDCL3 FYTTD1 GCNA ZNF112 VPS45 F2RL1 DNAJC19 LRRC37B KCNK1 SRGAP1 C2orf15 CWF19L2 WDFY3 NNAT TRPM4 PLXNC1 PDE7A PTK2 RFXAP ZNF888 PGAP2 SLC15A3 ZNF570 CHAF1A PLPP3 AFMID TYW5 FAM111B LSMEM2 RAB40B GGCT NDUFAF8 PLIN2 PADI1 TADA1 SDSL ZNF883 TMEM82 CHRAC1 ABHD8 ALDH3B1 GPAT3 SPG7 GBA1 NDUFAF4 HHAT RFC2 BBIP1 CDC42EP4 CA13 MYNN SGCB IFT56 OXTR SPART CCDC38 COA7 TIRAP ATP6V1E2 S100A1 ULK1 GRB7 ANKRD26 EFNB1 BUB1 BMF SLC35G2 CYTH4 ASTE1 HYKK SEZ6 ZNF782 ANKRD37 EFNB2 UNC5B ANKRD16 FLVCR2 SIRT6 ZNF799 ADSS1 BAG2 PRSS36 TCTN2 DNMT3L LAMTOR2 PDLIM4 DAGLA MBIP RNF20 CDC27 NUBP1 SPC24 TMEM91 NIBAN3 DYNLT4 MACROH2A2 EIF5A2 TNFSF10 GLRA1 GDF5 LETM2 MAMLD1 PLAAT4 TCEAL1 GRHL3 SMARCAD1 ALOX12 D2HGDH PNO1 P2RY2 POU2AF1 ANAPC15 ERICH6 RASA2 SPATA32 ACP2 LRRC46 CETN3 STMP1 CTSB RWDD1 FCGR2A CRELD1 TLR5 NR2C1 HOXA4 FAM24B ECHDC1 ADTRP RBPMS2 CCNDBP1 ZNF791 PADI3 CCDC186 MIPOL1 DDX46 HYLS1 TBCK H3C13 STARD3NL GFPT2 BCL3 C12orf75 KIF18A ZFAND6 ZFP69 ZFP37 PTGR2 TBC1D10A HOXA5 TWIST1 SLPI TIPE3 CRY1 TIMP3 RAD54B DDI2 TPCN1 ZNF177 KLHL15 CASP8AP2 RPL7 TTLL13 KCNH6 YIPF4 PALD1 HBP1 RPL39 SLC48A1 WDR70 LYRM9 AK4 GDPGP1 SOX9 SSBP2 DOCK11 DHX33 DCK SYF2 FHIT ZNF750 TRIQK IFT22 LYSMD1 CCN5 TBXA2R KRAS LUC7L FAIM RCAN3 IRS2 CCDC102B SPATA1 OSBPL10 LACTB SEM1 PHYHD1 IDNK SLC38A8 PIK3R4 HIGD1C MAPK11 RASL10B WDR31 ATAD2 RIBC1 PGBD1 TM6SF1 C1QTNF8 RPS27 IPMK PLS3 GCSH FBXO24 CHRNA2 FAM167A AIFM3 QRFP LCN2 YBEY GABARAPL1 JOSD2 WEE2 CLEC2D ARHGEF3 MAP2K5 ZNF708 ZEB2 OLA1 TERF1 SRBD1 WDR76 BCL7A SFTPB SLC27A4 FAM114A2 RPL30 LTK RAPGEFL1 CHST11 STRADA MRPS18C MERTK TTC5 SLC7A11 ZSCAN23 ANGPTL4 BMP1 CCDC138 C1QL4 PUM3 GRIPAP1 KBTBD11 BPGM BLOC1S6 HIP1 VDAC2 ADM5 CNIH3 CATSPERG EPB41L4B YTHDC2 FBF1 ZNF771 MACIR ANAPC10 MAPKAPK3 H2AC25 NKTR CCNA2 ZNF30 CRELD2 RNF207 ZNF559 FIBCD1 TBXAS1 OPN1SW PRPH NAALADL1 TBC1D32 FCRLB ANKMY1 RIPK1 FXR2 GSTK1 RNF32 FICD RUNDC3A ABHD13 RAB38 SNTA1 KRT32 ZNF280D NRG2 BIK TVP23A SDHAF3 CHST6 CCDC15 ZNF329 AASDH KLB BCAS2 CHKA ZNF502 GFOD1 PCCB CHI3L2 GMPS ZDHHC14 PVRIG IRF5 CNTLN MLH1 SH3KBP1 SDC4 VRK1 CASP9 APOBEC3A_B PTGS2 SCO1 TPD52L1 RCBTB2 PCARE ZNF277 NUCB2 MSC C17orf78 SLC47A1 CEPT1 SLC35G6 TGFBI SPAG4 SAP18 C3orf49 ZNF785 MNMIP1 IFIH1 LGALS1 ENOX2 RMDN1 SPTBN5 TLR3 FADS3 PIK3C2B POLR3G PIP5KL1 KLF10 PDE4D ULK2 USP48 NOSTRIN LRRC17 NIPSNAP2 DCST1 SLC9B2 GGNBP2 TMC3 SNX10 IFT81 NSMCE2 ANKRD50 CCDC159 STXBP2 LRRC75B ZNF613 CDK6 ITGAL TRAFD1 MMP19 HEMK2 TTLL1 KRT80 APOBEC3A WNT10B MYADM ANKRD36B SLC22A14 PTGS1 NUP210L ARHGAP9 RXFP4 HECTD1 SERPINB1 ALDH1L1

Column: 41467_2024_46524_MOESM16_ESM.xlsx-Fig_5-Unnamed_35
Genes (266): ACOT7 COX5A LPAR3 CDC42EP4 CDCA7L MLH1 EIF3E WDR7 CCN2 TNFSF10 LITAF GCLM MSRB3 PLIN5 TMEM267 RCOR3 ANXA1 ZNF121 ARHGEF11 UPP1 SCOC HYKK ZNF528 ZNF678 ZNF75A IDNK DPH6 IFT81 PPID FSBP YBEY CHD7 ZNF799 LRRC17 MRPL32 QSER1 PIR CCNL1 SOS2 SFMBT1 NUBP1 EYA3 MBD5 GGNBP2 SDCBP EMC3 TLCD5 ZNF383 FANCA TAF12 HEXA DESI2 CAMKMT SLC25A26 ZNF326 UBAP1 KCNK5 SNRNP35 SEM1 AP1S2 SMCHD1 BRMS1L ZNF329 ANAPC7 IFT56 BBX NR2F2 FAM43A PIGB IDS CEBPZ MYO18A CRABP2 SALL1 ITFG1 TMEM126B NUAK1 KCNK1 DTNB GAPVD1 SLC48A1 TFAM TACC1 PCTP MRPL13 PRPSAP2 FIGN GGA2 PDE7A GAB1 WDFY3 TBC1D12 SKIL ZNF549 RIOK3 AR SREK1 RAD51 MED30 DHRS4 SLC25A27 SWSAP1 ZBTB7C CCDC102B THOC7 HIP1 WDR55 HSD11B1L CCDC159 SGCB DENND6A DCK OLA1 COMMD1 FIBCD1 MCTS1 CDK14 RXFP4 KNL1 TJAP1 FABP5 HSPBAP1 YPEL2 UBE2V2 ZBTB8A ARMC8 LARS2 CNIH3 PLA2R1 DCPS CREM ITGB1 NWD1 IL1RAP LTB4R2 MAMLD1 ASB3 HACD2 INTS8 TMEM62 GCSH PNRC2 PCBD2 WDR25 ORC3 SOCS7 SOX7 AP4S1 RAD54B AP3B1 CISD2 ARID2 MACIR MID2 PRH1-TAS2R14 ISCA1 AKIRIN2 ZNF708 RAP1GDS1 MET SBF2 ARPP19 NDFIP2 LUC7L TRPM7 ANKRD26 TCP11L1 RTTN ETFRF1 USP49 HINT3 RAPH1 TTC19 PPP1R3E DEPDC5 ABHD13 UTP25 MIMS1 HERC1 SRBD1 ZNHIT6 CRY1 CYP26B1 ZFAND6 SDHAF3 CSPP1 CENPU SMG6 ATAD5 LIPG PPIL4 FAM111B MNMIP1 TMEM53 WDR75 TMEM86A ZNF529 CDC27 DEPDC1B OXR1 OSGIN2 TUBD1 LRG1 BLTP3B IRF1 CEP162 UBLCP1 HHAT CASD1 MRPL47 BDKRB2 OPN3 TBPL1 MAP3K20 NTAQ1 TRIB3 RAB11FIP4 OSBPL8 KLHL23 BBIP1 KLHL24 RBM4B SCYL2 RXYLT1 MAPK6 P2RX7 HAS3 ICE1 TARS1 ZFX ARL4A QRFPR MRPS22 ZNF570 LCN2 CD47 VEGFC FNBP4 OSBPL6 RHBDD1 ELF3 PIGL TRAPPC2 NEDD8 RNF115 FLVCR2 C17orf75 TM2D3 WASL SRD5A3 GTF2H2C FBXO11 RIPK4 SLC22A4 HOXA3 ARNT SIX1 JAKMIP3 PDCD10 SRCIN1 RALGDS PRIM1 HES1 ERP44 RCAN1 GMPS

Column: 41467_2024_46524_MOESM16_ESM.xlsx-Fig_5-Unnamed_40
Genes (242): NR2C1 MAP2K5 WDR70 PLXNA2 PCCA GNPDA2 SREK1IP1 TBC1D9 ICAM1 CDH11 SMC6 ZFAND1 TMEM161B CHI3L2 FBXO25 OTUD1 PDE4D FRK HPSE MTMR8 CD55 MTA3 PIGX ZNF546 PHOSPHO2-KLHL23 TGM2 CLMN ITCH NAMPT TUBGCP5 FAIM CASK ANKRD6 SLC7A11 POLR2J3 LPP GPRASP3 VPS13D SLC25A51 ATF6 ZNF180 PKN2 IFIH1 BLZF1 ATXN1 BTF3L4 C9orf85 RSRC1 TBC1D15 KCNQ5 POU2AF1 TINAGL1 ZEB2 R3HCC1L STYX BLOC1S6 GSK3B ZNF888 SRPX2 RBBP8 L3MBTL3 ZNF770 RNF224 COP1 PGGT1B SLC45A1 CCDC38 MOCS2 TANGO6 TBCA PRPF40A DHRS3 PLAAT4 SSBP2 MCIDAS LHX4 SPIRE1 NSMCE2 SRPK2 NOS1AP ANKRD37 MTMR10 VTI1A ST3GAL3 ABCB7 FANCL FBXO32 PRICKLE1 ZNF222 EGFLAM SPATS2L RNF217 GOLM2 MTMR9 RUNX1 COBLL1 NKTR KCTD9 ESCO2 TDRD3 RBM7 FYTTD1 LURAP1L APOL3 ATPAF1 SLC38A9 DYM SLC22A5 DCTN6 ARHGEF3 CASP8AP2 EXOC1 NUMB DOCK11 TOP1 ENOX2 NEMP2 FZD3 CLYBL PCMTD1 CLIP1 PARD3 CLCN4 FAM204A STAG1 MAP3K5 LDB2 DYNC2LI1 EFNB2 CWC27 OLFML2B LSM14A ATP8B1 GPHN FAM241A LETM2 RAB8B ADGRA3 CREB1 ZMYM5 GFOD1 ZNF227 ASAP2 PRRT2 MCM10 XRN1 CHST11 ADAMTS3 SHISA2 NOG POLR3G HDAC8 SUV39H2 TNFRSF14 ZDHHC14 TRIQK FAP STK24 MAPK11 PTGES RASA1 ZNF552 ZNF92 PEAK1 HOXA5 IRS2 SRGAP1 ZSWIM6 PYROXD1 KRAS ZNF407 ZNF280D ADAMTS7 APOC1 CMSS1 ALG5 SMYD3 CLIP4 PTK2 KLHL3 PSD3 CXCL8 CDK6 SH3KBP1 SLC15A3 SPATA12 SRGN NABP1 VEZT XIAP LIG4 DNAJC3 ZNF350 ALDH1A3 MAPK8 PLCG2 TPD52L1 NR4A2 SOX9 SMARCAD1 C21orf91 FBXL13 HBP1 DOCK5 AK4 RAPGEF3 RFX7 GPAT3 TNKS DYNC2H1 NLK TGFB2 SOX5 NR1D2 ZFAND3 SPOCK1 SYNPO2 NRIP1 DDX10 PLPP3 NCOA2 USP28 ALKBH8 H2BC26 EREG TTC39B CENPW BMPR2 DEK BCAS2 N4BP2L2 ELP4 ITGB3 EEA1 ZMIZ1 HMGA2 PIBF1 MIPOL1 NUDCD1 CCDC66 LRRC37B IQCK

Column: 41467_2024_46524_MOESM16_ESM.xlsx-Supplementary_Fig_7-Unnamed_66
Genes (2165): MYO1C LOXL3 UBE2E3 PDE9A MALL NEXN ZNF668 APEX2 CATSPERE CPVL CDK16 ANKRD23 DVL2 FIBIN SLC25A14 VARS1 THPO OCEL1 LPAR6 PGAM5 TYK2 CCNB2 ADH5 ZNF66 DNAJC28 F11R POLR2I M1AP ZNF580 CPTP SLC34A3 TFAP2E TMEM205 LMO2 GDF7 TMEM74B MICA B4GALT3 PLBD2 KCNJ13 NT5M TSC2 SLC17A5 BCL2L2 NWD2 SMIM2 PSD2 TRIM68 TTI1 SMG8 TEX9 PLPP7 B4GALNT4 NSA2 ZNF107 NR0B1 DNAH3 MED25 ASIC5 NAB1 TMEM102 ADAM32 FZD2 CDH24 DZIP1L LDHAL6A TRAIP SCIMP ELAC1 CSNK1G2 NPIPA1 PTBP3 MISO1 PRMT5 C1orf115 GPSM3 BTC RNF151 NDUFB4 CDC20B SLC52A2 ZNHIT2 KIF20A IRF7 MRPS14 DPYSL4 PLEKHH2 DGAT1 FANCB HIRIP3 TCIRG1 DCAF5 CEL PLA2G3 DQX1 ETV3 FOXD1 KRT5 MGAT4A CD59 CTNND1 SAP130 GREB1L ERCC4 SNX22 KLRC4-KLRK1 KCTD10 YJEFN3 TRAF3IP3 EIF2S3B CIB4 TRAPPC2B CFAP251 ZNF511 SAMD5 CETP IRF3 ARHGAP11A PIP4P2 TAOK2 HSPA1A PRDX6 POLD4 URGCP-MRPS24 NDUFAF7 UBE2M ATP4A LACTB2 IQGAP3 RHBDF1 GIGYF1 ZNF449 SERF2 PRELID3B CMTM6 CHST14 PRDX5 SPIN3 ZNF296 MTLN CEP41 SLC35F5 ZFPM1 ANXA2R RAD23A POP7 PDP1 ZNF440 RPL36 ZNF141 RIOX1 SYNPO GOLIM4 COA4 DIO1 ZSWIM5 LAG3 LDHAL6B RNF225 DCTN1 SIX2 LOC728743 AGBL2 LPXN ALAD DGKG NXPH3 B3GAT2 GLB1L IGSF9B ENTR1 ENPP1 SEPSECS MAMSTR DNAH12 RTN3 ASTL MYBBP1A S100A8 RRS1 DDX41 CFAP99 REST DGCR6L IGFBP5 NT5DC2 NCALD MAD2L1 WIZ ABHD17A HSPB1 H2BC3 PNKP ARHGAP45 RTN2 AKAP19 B4GALT2 PLEKHB1 TNFAIP3 RPP25L SRSF1 SMAD9 SNX16 ARHGEF5 P4HB HSPA2 ZSCAN9 NEK5 PRKCZ LACC1 CPA6 PIDD1 FBXL14 FERMT3 GSTM4 BLTP2 FLT3LG MZT2A CTRL GNA15 SLC25A11 RAMAC MDC1 CTXN1 ETV7 CASP6 KCTD17 EEF1AKMT3 ADRM1 MSTO1 PSD USP18 CLEC7A POLA1 MDH1B NXPH4 CLIC3 TLR2 TMEM106B ADAM8 HSDL1 STOML2 WFIKKN1 LZIC KIF26B CRACD TOMM34 SLC12A7 TRIM32 HEATR9 GUCY2D MAZ LTB4R SYT17 ARMC2 SHROOM3 CDC25C VSIG10 NUDT11 KHSRP SLC35F3 KDELR2 TAF1L VAMP3 PHPT1 CRYBA1 UNC13D HVCN1 GLIS1 LOXL2 PPDPF VIM CASP8 ULK3 PTOV1 AMZ1 WDR6 RPS25 ART1 MYLK2 GPX1 RECQL4 AURKA RHOF TIGD4 WHRN EOLA2 ERO1A MRPS11 GPAT2 PPM1B ASIC4 EDARADD ABCB6 SPATA21 LINGO2 LIAT1 SRGAP2C DUS1L TRAPPC5 DNHD1 TNPO3 ZRANB1 TBC1D17 POU6F1 FCHSD1 FBXL16 NBPF15 CCT2 NR2C2AP NOS3 DCBLD2 PDLIM2 TAOK3 TUBA3E ARL6IP4 DUOX1 UBL4A LXN SNAI1 ZSWIM3 GDE1 ERLEC1 DLX2 PCDHA10 ITGA11 PPFIA4 GLMN JAK3 SHMT2 GLUD1 CKAP2 GPRASP2 B9D1 RPS27L TLR6 RGL1 LZTS1 MLYCD UFC1 IGDCC4 PCBP1 SLC25A18 BNIP3L PIKFYVE FREY1 ATP1B1 IL17D DRAM2 UFSP1 EFEMP2 BAP1 PRUNE2 IL7 DGAT2 PRRG2 HTR2B MINDY1 ELOVL1 EPOP ABHD5 DNAH9 PRMT6 PCDHA8 LRFN1 LUZP1 PPP1R3D KLRG1 CHTF8 MX1 EGFL8 PABIR1 MGME1 UBB H3-5 PTPN18 HSF2BP PARD6G SDF2L1 ZNF860 SLC16A2 TICAM2 GSTO1 FAM151A ZBTB33 SYP PROSER2 FAM131A FAM53C ADAT3 VDAC3 ENGASE RASSF7 SLC35F1 HERC3 NUDT17 TIMM29 FHL1 EXOC7 RNF40 GDI1 LRRC57 ARRDC4 NUDT15 FAM151B KLRK1 IL17RC DDN TRIM6 TMT1A FBXW5 SCRIB CNOT11 SEMA6B CFAP69 ADCK5 MICOS13 SERPINA5 TMEM68 RHOQ ROMO1 GOLGA8A H2AX PSMD3 ATP6V0B ATP5MC1 TMEM170B PIP5K1C SFN ACTG1 TADA3 HPS6 MED11 CHRNB1 SCRN3 MMEL1 DISP2 IRX5 PPME1 PEX5 NAGPA CFAP210 C1orf167 CAVIN3 CUTA PRMT2 BMP2 LIX1L VPS39 FBXW9 BMI1 PDCD1LG2 AAMDC NPB CHRNE SLC35A1 ZNF587 H2BC13 IFITM2 MED12L CFAP119 RFC5 SEC22C CORIN RAD51AP2 CYC1 ZDHHC8 CRMP1 PSMD13 FTL CFAP68 LRRTM2 NANOS3 EMID1 TCEAL9 SCNN1D MEGF9 DRC8 ATP6V1C2 TRMT6 ZNF212 RAB24 MYPOP MARS2 PRRC2A ZFP64 GADD45G DEPDC4 BCL2L2-PABPN1 ARHGDIB TTLL7 IQANK1 TTYH3 FCHO1 CNTF CD37 GLYR1 BST2 NCKIPSD LOX PHYH WDR44 LRGUK PTS TCF20 FBXL6 GPNMB TRIP6 RCOR2 NT5C ZNF428 PWWP2B DUS3L MGAT5B EXD1 POGZ FOXA2 AASS SPACA9 CLUH NDUFV1 TSSK3 ZDHHC24 PEAK3 HTR7 FANCF STUB1 CHAT DHRS13 PELI3 ADGRE3 CHPT1 FBXO7 SLC6A8 MPC1 STMN3 MLF1 UPK1A LPIN3 MNS1 SCAF1 ZNF699 TSSC4 H2AZ2 NRG4 SLC9C1 CEP57 TMEM154 PEG10 SLC25A5 GLRX5 COX7C OSBP2 NUB1 GJB7 IBA57 PTGES3L-AARSD1 CIB2 NRGN RHD NFATC2IP VEGFD STAM2 MAPK7 ARAF BCKDK TOLLIP TEAD2 ABCA12 DHFR2 RAB3IL1 NSUN4 KCNH3 TGFB1I1 ARG2 USE1 CHCHD3 ARHGEF40 COL6A6 EVI5L LMNB2 TMTC3 LDLRAD2 ATP8B3 CAMLG COASY FZR1 JMJD8 SAYSD1 RBM8A GEMIN8 SMCO4 IMP4 GREB1 DOC2A FAM229B FA2H SLCO5A1 IDH3G TRIM58 SPATA6L MRPL45 BMP6 NDUFS3 FGF9 S100A14 TFIP11 INPPL1 SP6 CCDC125 SIRAL2 SLC35A2 RIMS3 ADGRE1 SRRM2 WDR77 VPS29 IER5 TMEM160 ZNF765 TELO2 PAQR7 MGST1 HSD3B7 PHOX2A COPS7A PIH1D2 NUS1 SAXO1 DTWD1 CALM3 CFAP300 CCNE1 BATF3 STOX1 ZCCHC2 CADM4 PRRG4 CNNM3 EPHA5 SRPK3 CBX5 RAB11FIP5 KIAA1755 HLA-B EPHB6 DNAL4 RCCD1 TIMP1 MRAP2 IGFLR1 APRT SLC39A4 RPSA2 RFK ADPRHL1 SBF1 MCL1 PSTPIP1 TMEM219 EGLN3 CDS1 ZNF653 ADAMTSL4 ARL2BP PARP6 CCDC85B SETD6 LRRN4 LARP7 CAPN3 ZNF532 ABHD15 SYNE1 GK MED31 FAM149B1 PABPC1L CASKIN2 ARF5 TMEM67 NBR1 POLK IL16 UBAC1 CFL1 NDUFB8 FUZ OLFML2A SHANK1 PFAS CCDC171 GNRH2 AKAP7 TBCC DCHS2 PPP1R8 GCSAM SUCLG1 AKTIP IFIT5 DDAH2 MFSD12 ARL1 ERO1B SLC25A40 NME3 MRPS26 ALDH4A1 ANO4 MB21D2 GRIK4 SF1 ARFGAP1 IPCEF1 RND1 TMEM200B BRICD5 CADPS HCN1 APH1A MBOAT4 UPF3B MRPS35 FMO5 TESK1 NCMAP STAC3 ERG28 CAPN10 GPRIN1 ZNF574 CHCHD7 EMILIN1 BCL2L13 UTP18 BBS12 COL6A3 CCNK UCKL1 CCR7 MYO5B TNFAIP8 RPGR KAT14 ABHD10 PDE3A TENT5A CTTNBP2NL ZIC5 LMO7 ZNF431 RAB13 MRPS6 CBLB DNAJC9 CSMD1 SP110 MON2 STMN1 SEMA7A TMEM52 VAMP2 RERG PPP2R5B NPFF CFAP36 MYBL1 ZNF230 KIFC3 ADGRG6 DUSP23 KRT16 SLC16A1 RELL2 ARHGDIA STK32C NAA10 ARID5A HIF3A SYDE2 RNASE4 ICAM3 TRIM37 SLC75A1 FER1L6 HLA-C ZNF182 AK3 SRPRA MAN2A2 CCNE2 RHBDD3 FTSJ1 TMED1 RAD1 FEN1 PEX11B PSENEN SLC1A3 CNIH2 GDPD1 ESRRB SYPL1 RASGRP4 PBX2 KCNQ4 PDE4A HSPH1 DHPS MARK4 FRAS1 SGTB STPG1 CDH12 SLC39A8 NIT1 NDUFB11 CDKN1C TMEM218 SLC6A16 LYG1 C9orf153 SLC9A3 KLHDC3 GSTO2 DNAAF1 STK11IP ARSA NOXO1 RAC3 PAK3 PIP4P1 TCF7L1 LILRB3 MAP3K12 CLPP ZNF366 GBA3 SLC16A11 GNG5 CLEC3B NAPG LSMEM1 BNIP3 WDR24 COL6A2 MSS51 OPTN PIERCE2 TEDC1 TMEM190 UAP1L1 GABRE DEPDC1 CITED4 ACD C2orf69 EFCAB8 TBX1 B3GNT8 CREB3 GRAMD1C GPATCH8 ARF6 TMEM158 TAF10 UMAD1 PEX5L HTRA2 SENP3 HSPA14 PPM1D EFCAB7 TMED7-TICAM2 HNRNPA0 SLC44A2 MON1B OVOL3 FGF11 HELZ2 LONRF1 PLA2G12A MYOT EFHD1 KCTD7 MRPL28 DVL3 PLD3 AKR1B10 BTN2A2 RNF113A CEP170B CCDC28B L2HGDH ENTPD2 RAD54L HLA-E NPRL2 LMF2 POLRMT MSANTD1 ROPN1L KIAA1143 GJA3 SUPT4H1 TMX4 DNASE1L1 PNPLA6 IFNLR1 GAPDH ZDHHC9 ATP8A1 INAFM1 AGPAT3 LAMA2 WDR83OS SERPINF2 MPZL1 USP5 PCDHAC1 ERVK3-1 NTRK2 SLC4A3 MROH2A AMT GPRC5B ABT1 KREMEN2 TTYH1 DVL1 INO80E SEMA6A RAET1G B4GAT1 ETNK2 RNF125 GRB2 CUZD1 F12 MEN1 RANGRF GAL RNASEH2A CNNM1 PPP1R14B ASPN RADX LDOC1 POLR3GL LAMA3 SLC25A10 PCBP4 ASRGL1 NFRKB GNB3 SLC22A15 ZNF354C PNPLA7 SLC35B2 PPRC1 ETAA1 ZNF792 CSDC2 ARC POLR1C SLC35G1 ATN1 ZNF547 CYP2W1 SEL1L3 PXMP4 METTL17 TBC1D10B ASIC1 RABIF KMT5C NPR2 DMAC2 VWA7 DNAAF3 ZNF286A SETD7 CENPP UQCRHL CUL7 DBNDD1 MAGED2 AAMP SPATA7 JAG2 RFNG TEFM TAGLN POGLUT1 UBQLN2 AKT1 DNASE1L2 GLT8D1 B3GNT4 SACK1E GID4 HAUS4 PCDHA7 RBM10 SMTNL1 TSLIG2 KSR2 CDK5R1 CPE COL7A1 SLA2 SLC39A7 NUP62CL RER1 IRAK1 CLDND2 PCNP DLD FSD1 PSMD10 C8orf58 PDE8B SUGT1 ELL3 PTGES3L SYCP3 AHR PMFBP1 H4C6 GPX8 RAC2 SYNGR2 RTL8C H1-10 WBP2 ECT2L ZC4H2 PAPSS2 FKBP9 ZNF18 DSCAML1 CLIC1 ZNF765-ZNF761 ENTREP3 IFI44 RPS6KB2 NXN PGAP6 NDUFB10 TM4SF1 ANXA8L1 SDF4 PDXDC1 SELENOP CYP3A5 FGFR4 HSD17B8 GLDC NRBP1 SATB1 NPSR1 SELENBP1 TSPYL4 KRTCAP2 HMGN2 SCG3 AGPAT1 RECK ANKLE1 TMEM87A TERT IRAK3 RILP OAZ3 PLA2G15 TLE2 HBA1 GGT7 CYP3A7 RAD51C GYPC LBH PPIP5K1 SZT2 LZTS3 PLEC NPW GRN LRP3 PROCR PTPRT VAT1 ZWINT CXCR5 IFITM1 MAF1 ZNF322 MED18 ADAMTS6 BTBD6 ANKRD40CL SYCE1L TAB3 STARD8 NCS1 LMBR1L TAF5 CYP27B1 TRIM46 LLGL2 ZDHHC22 TIGD6 PLOD3 SLC3A1 ZP1 COL8A2 ABAT GIPC2 RPP30 IPO4 NABP2 CCDC82 NKD1 TCEAL8 H2AC16 ZNF480 SPIN4 SMIM8 ZCWPW1 BCL2L14 ACAP3 NSMF ASAP3 SF3B2 EVPL FKBP4 DDB2 PLN H2AC12 IL19 PHEX PCDH18 TMC1 CTPS2 FOXO3B SPINT2 MORF4L2 GMPPA PRELID3A PAQR3 TSPAN10 ZC2HC1B EXOC8 FAAP24 AQP1 KIFC2 RSPH3 SCAMP4 NKPD1 BAG5 CEMIP ADAMTS4 TFAP2C SSC5D DPP7 FLNA FBRS ZNF628 PARD6A SPAST CCDC110 FAM3A ARMCX6 HSD17B11 RABAC1 PSMG1 FAAH2 TRDMT1 IRX2 MBOAT1 PEX39 SLC23A3 CFAP54 OSR2 FAM91A1 FOXP3 ALDOA SEPHS2 C17orf58 ZBED8L C1orf53 SLC33A2 SYTL1 GPATCH11 SEMA6D CBX2 GNPTG SCO2 MIS12 DSE KLHDC1 SALL2 VAMP4 COA3 LSM14B PKD1L3 NPTX2 H2AC7 LNX1 ARMCX5 ZNF408 EHD3 TBX10 SIGIRR TFPT MC1R ZNF579 ALKBH7 EEF2 TMEM168 SRRD MAFK ASTN2 CPEB3 TBC1D10C DAAM2 RGS12 SNRNP25 WDR90 SLC35B1 RXRB ZNF600 CLCA2 C2orf81 HLA-A ERN2 CLEC2L EFCAB9 NKIRAS1 BMP2K COMMD3-BMI1 CSGALNACT2 ABHD4 OLFM2 GSKIP ARHGAP31 NUDT21 DNAI4 DBN1 NAT14 TTLL9 MMRN2 PNMA2 PAQR4 LDB1 OSTM1 VLDLR GLTP PPP1R26 MAP1LC3B2 MAPK12 PRR22 MSX2 SGSH GPATCH2 TGOLN2 HES7 SSTR5 PHF23 RPL28 MTMR6 MAPK8IP1 DAZAP2 ETFBKMT SLC25A34 CHODL DYRK4 FOXO4 SLC7A2 TRPV2 SLC16A5 CIB3 POSTN TMUB1 ZFYVE28 RWDD4 ARID3B NLGN2 TMEM169 PPP1CA STX3 PABPN1 NHP2 JPH3 CRIP1 BANF1 EIF4E3 MUC6 FAM50A HRAS SPRYD7 C6orf163 RNF34 SCAND1 ELMO3 MRPS34 SSNA1 RPA3 AMDHD1 SPTBN2 COL17A1 INPP5E SLC35B4 MRPL51 TPI1 ECHS1 OAZ2 TRMT112 SGMS2 THEMIS2 MACF1 JMJD6 PSMB6 MLST8 ELMOD3 PPOX FZD8 TMPPE NUDT14 DDR1 SAT2 ASIC3 APOBEC3F VPS37B GINS2 TNK1 LYSET SAMD13 FANCG TMEM214 NAA38 CHRM1 SLC2A11 ATXN7L3B MAP2K1 SUPT5H PLAGL1 FKBP2 C19orf73 ANXA3 SLC17A7 MRPL22 GNB2 SEC14L5 MRFAP1L1 SLC39A1 EHMT2 ANKRD13D VEGFB SGPP1 CABYR TTC23 PCDHA4 CIAO3 UBQLN4 INSIG1 PSTK STAB1 RGS9BP ACTB CALCOCO1 ANAPC5 RAB34 TCF4 ZNF831 PON2 MPI ZXDA ANXA9 RTL8B KIAA2012 USP43 C1S KCNJ11 GNA11 C10orf90 TXNIP ATP6V1B2 BASP1 ARPC5 SACK1C PCDHA2 PCDHA3 GALK1 CNTD1 PDE5A HIGD2A FASN NKX2-5 SSR4 SRP14 ZSWIM1 SNPH DTD2 LIN7B KLC3 CFL2 MTMR11 ZFTA FAM78B ARHGAP44 ZSWIM8 TLDC2 HFM1 GFUS ZNF37A USF2 HCST FZD4 GBE1 SNX12 SERPINB6 MAPKBP1 DHX57 KLC2 GAD1 GPR173 UBL7 SNX17 VPS26B ALDH8A1 SNURF SRGAP2B C2orf92 NAB2 MSX1 ARHGAP33 CHMP1A C22orf23 IFT88 KRT14 SUN1 APEX1 KLHDC9 MXD3 PRPH2 TVP23C SIDT2 TRMT2A CENPX EED ACO1 VGLL4 ENO2 ZNF526 IL17RD PSME1 GDPD5 SAMD11 FMNL3 COL9A2 TUBA8 GPR146 DKK3 ZNF221 ACER2 COMMD5 COQ8B PTRHD1 UNC50 SERP1 UTP14C CEND1 CTSF FAAP20 ORAI2 PTP4A3 LATS1 RPL8 MLF2 KCTD4 SPIN2B UPRT HOGA1 MRPS31 SLAIN2 HSD17B3 CDC34 CCAR2 GHDC LAMC3 CATSPER2 CSNK2A2 CEP78 CEACAM19 STX18 GXYLT1 CD320 CHST2 SF3B5 KLHL42 NRARP ARMCX5-GPRASP2 HSPB8 PPT2 DLGAP5 AGMAT TMEM238 RFC1 FAAH STX11 DHRS12 NLRC3 USP50 LRRC19 TEX36 DLX4 ALDH5A1 MAP3K10 RNPEPL1 GMIP EIF2B4 GBP1 KBTBD3 FKBP8 ZNF607 MCM7 TMED4 CLDND1 PRSS8 COQ10A RNF103 PRDM11 CDADC1 STAT5B PRR4 SSRP1 FGFRL1 HINT1 DERL3 SNRPN RAB1B SIGLEC16 PER1 PUSL1 LENG9 EXO5 FYRD1 MZB1 SYPL2 SERPINE2 COCH CRACDL TMEM171 GPX4 NELFE ARL14EPL PCDH11X LAPTM4B PNKD CDC20 SCYL3 MRPS24 PARP10 PGRMC1 TUFM EVA1B PCYT2 TMC6 U2AF1L4 DYNLT2 HFE FMN2 CHMP2B AARS2 NCBP3 CHN2 CIC TSGA13 ATPSCKMT IFITM3 WDR89 C4orf33 COMT EMC7 TP53I3 GNS ZNF71 SAMD1 CLCF1 PNPLA2 HYI RNF166 MST1 CCZ1 ACVR2A NAA80 MRPL37 TPRN OGFRL1 KIAA0930 ZNF615 PCDHA11 ATP2C2 ZNF41 UBE3B TNFSF14 YIPF2 ZNF773 CEMP1 STAC SOCS5 ADCY2 GRINA ADAMTS17 ARHGAP40 THRSP CXXC1 GOLGA7 RABL6 PCOLCE PEX10 SRF CNTNAP1 MPLKIP KCNAB3 ANKS6 PHF13 DYRK1B CPSF4L BSG ZNF304 TLL2 SLC30A5 PIERCE1 MAP6D1 CLU KCNC1 GTSE1 FN3K PTPN21 CCDC17 MAOB PMVK LCN10 B4GALNT3 NEFL ZNF281 TSEN34 IQCC UNC119 LAGE3 CAPNS1 SERPINH1 TZMP1 GAS1 AMIGO2 IL11RA PRPS1L1 FGF1 ZNF181 DALRD3 PTAFR DERL1 HPRT1 GJC2 RAB32 DENND4A NCAPD2 PDE6D COMMD3 C1orf122 VPS37D POFUT4 GSTP1 WDR46 C1orf35 TMEM141 TIMM10B DNAH6 TBK1 H3C10 SFXN3 TCEA2 CSNK2A3 FAM89A REEP3 PPCS PKP3 ATF6B GUK1 DDX60L C6orf120 MMP20 RETREG1 CFAP77 HAGHL RAD51AP1 CNN1 DGKI MRPS2 ARF3 ADHFE1 GADD45GIP1 TENM2 EI24 TARDBP NAPA MARCKS RFLNB DPH1 NOC2L MRPL41 DNAH17 TEKTIP1 H2AC6 RHOT2 TACR1 RUFY2 OVCA2 PXDNL OTUB1 PDE6A TRMT13 SIKE1 PTMS TAPBPL SBSPON DAXX CEBPA NSMCE3 EBNA1BP2 KCNH7 AGA CYP3A7-CYP3A51P MREG SLC10A1 BGN CDK3 RRAGB PLXND1 MBNL3 PAIP2B PJA1 BRD3OS MPP1 CDC42BPG GPR156 BTG1 PDE6B CAVIN1 ZDHHC16 MYH3 METTL26 TPM2 ARL6 GLUD2 SURF4 KLHDC8B CFAP276 SYVN1 SPDYA AJUBA BDH2 FHOD3 TMEM184A RGMB TRABD PIGS EDF1 LRRC34 CASP3 TMEM150C HSPA4L NLGN3 TARBP2 CELA1 DCBLD1 CKB PRXL2B CREBZF PANX2 IGFALS PLPP6 PNRC1 TOX4 TROAP GSDMD ZP3 ANTKMT CCDC24 SEMA5A ZNF646 CALHM2 GTF2H4 QRICH2 SETD9 CLN5 SLC4A5 MFNG SEMA3A TRIM21 STAC2 SLC35F2 LYSMD3 ITGAD PRR14 TRIM6-TRIM34 CX3CL1 PSMD11 FAM217B SLC16A3 COL1A1 RIPOR3 GLB1L2 CDON INTS1 PTRH1 CDCA3 TBC1D1 MYO3B FOXRED1 GNG10 SPC25 EPN3 CXCR6 BATF2 INSIG2 TIMM13 ELK3 ZSCAN1 KHDC1 MYEF2 GUCA1B ERF BRSK2 SLC7A4 CAPN6 YBX2 FBXL2 NUF2 PBDC1 C20orf204 TNNT1 SYN1 CAPN12 COMMD7 CAPN15 IRGQ MEFV PGAP1 DEGS2 NAT1 FTSJ3 TINF2 MIA3 DNMT3A RECQL BORA DUSP6 PCOLCE2 ZNF865 MMUT KLF5 FBXL20 TRIM28 PTPN7 ZMIZ2 INTS11 ISG15 DPH2 PCDHA5 PLEKHG2 SLC5A3 MICB AP5M1 ATG101 H4C1 ZNF155 ESRP2 NLRX1 HDAC1 DPYSL3 STPG4 BARHL1 RCN2 FRS3 VARS2 TCEAL3 H2AJ ISYNA1 RNF175 NSUN5 PSCA SMAP2 SRI FKBP7 KLF16 DUSP10 B3GNT9 COX7A2L METRN PSMD2 CFAP100 TSPAN5 DNAJA4 PLCD4 PFDN5 BEGAIN ZNF561 DGKA MTCP1 PCDHA13 FAM169A RHEBL1 MEI1 SERTAD3 CABP7 BNIPL VSIG8 CATSPERQ RTN4R GPR87 TSPAN33 ALG2 RHPN1 FAM86B2 KDELR1 ZBED11 KIFBP GRIP2 RASEF RAB17 COL6A1 PCDHA1 WDPCP PDCD6 PRDM6 AGL MAD2L2 PRDM10 SPA17 UFSP2 GMPR2 FOXA1 PRSS3 SLC2A8 ATP6AP1 IL17RB MRPL9 MLXIPL ADCY6 RNF157 CPB2 SLC25A35 DRC5 NFKBIL1 RRP12 ADRB1 LMLN SURF6 TLE5 ANKRD52 OIT3 CCDC80 NEIL2 TPPP SHISA4 CROT GLT8D2 C1orf226 KIAA1586 BBS7 PLCXD2 CCR9 ZNRD2 CAT TMEM106C PSRC1 IKZF4 DGKB TMEM128 CHCHD5 SCAMP5 MYO1G ROGDI PGBD2 TUBB1 CCDC92 SHOC1 PRDM15 ZNF875 PPP3CB RNPC3 CCN1 TOR4A DSC3 PPP1R3B TMEM198 COX8A ZNF623 TMEM232 XKR4 AZIN2 KCNB1 ANKRD24 EGR2 SLC18B1 ZAN ANGPTL2 TCEAL4 PILRB HOXC9 TRIM31 SORBS1 BLCAP CREB3L4 GPER1 TUBB4B ANKRD18A EPN1 HIPK1 ZNF256 SPATC1L SNUPN MAP3K13 ETV2 KATNAL2 GLRA2 AARSD1 H3C12 TSEN54 STX1B NAA60 SLC26A7 USP40 AP2A1 SPATA20 DNAAF19 PTCHD4 OAZ1 BSN SPPL2A TTC4 ESAM CHMP2A LRRC8B PBXIP1 NHERF2 PCDHA12 CCDC39 ADO TRIM34 NEURL4 GATAD1 PPM1N NPHP1 SMIM14 MAP3K3 CPA2 PDK3 ARMC12 ASPNAT CCDC102A TRIM47 FAM241B CA2 ACADM TMPRSS13 PITPNM1 GPSM1 CAMK2N2 FGF22 STOML1 PXYLP1 CHPF MAP3K2 LYSMD2 PRXL2A CDC25B ZNF316 MOB2 PEX1 SLC11A2 PCDHA9 COMMD4 AEBP1 JRKL RNF31 USF1 SLC46A2 HAPLN3 MAP3K11 ATP5IF1 CAP2 FRMD5 C1orf116 SDR42E1 SAP30 MIB1 BLOC1S3 CLVS1 SERTAD4 SEC11C TMPRSS6 KCNE1 GAREM2 ALDOC GPR50 FANK1 KIF26A RILPL2 ASB9 NAALADL2 TPP1 KLHDC4 GCDH CAGE1 RPS11 SOS1 CSTB NUDT22 KMO TMED9 ALDH9A1 DDX20 RAVER1 NPDC1 CIMIP2A OGN SEPTIN4 ELAPOR1 FGF18 SLC61A1 TMEM100 RP9 TSR2 IQGAP2 SAMTOR SMIM5 RPGRIP1 CEP19 PCDHA6 EIF5AL1 CFAP126 BTN3A2 PKD1L1 FAABTP GALNT9 AK7 DYNLL1 NIPAL4 MEX3B REM2 MGLL PRAF2 ALOX15B NBPF10 ENKUR P3H1 IL17RE EMD HGSNAT TRMT10B
